Paper: PMC3609897
Gene lists read by software from the paper's tables and supplementary files (Rummagene). Names were converted to human gene symbols, whatever the organism studied; row order is not kept.

Column: v1.xml-Table_1-Gene
Genes (19): ATP6V0B, ATP6V0C, ATP6V0D1, ATP6V0D2, ATP6V0E1, ATP6V0E2, ATP6V1A, ATP6V1B1, ATP6V1B2, ATP6V1C1, ATP6V1C2, ATP6V1D, ATP6V1E1, ATP6V1E2, ATP6V1F, ATP6V1G1, ATP6V1G2, ATP6V1G3, ATP6V1H
